Paper: PMC4981366
Gene lists read by software from the paper's tables and supplementary files (Rummagene). Names were converted to human gene symbols, whatever the organism studied; row order is not kept.

Column: kogg-12-02-1181238.nxml--Gene
Caption: 30. Expression values of all genes examined can be found in Supplement Table S1. **Table 1**  Expression of 26 ion channel genes (ΔCq) observed in human costal and articular cartilage. Bolded values are genes expressed with Cq≤30 (n = number of exps). (CON8, CON9, and CON10 are 3 apparently normal teenage costal cartilage samples; ART1, ART2, and ART3 are 3 apparently normal samples of articular chondrocytes; and F1, F2, and F3 are 3 fetal samples of costal cartilage)KCNMA1KCNJ2KCNJ14KCNJ15KCNAB2KCNB1KCNK1GeneCACNB1CACNB3CACNA1CCACNA1ARYR3CLCN2CLCN3CLCN7SCN1BSCN2BSCN8ASCN9AACCN2HCN2BEST1TRPC1TRPV1TRPV2TRPV3TRPV4
Genes (27): KCNK1 TRPV4 CACNB3 CACNA1C KCNJ15 CLCN2 TRPV2 KCNMA1 BEST1 TRPV3 CACNA1A KCNJ14 HCN2 KCNB1 CACNB1 KCNJ2 SCN2B TRPC1 ASIC1 TRPV1 KCNAB2 CLCN7 SCN1B SCN9A RYR3 SCN8A CLCN3
